Source: Rummagene, which extracts columns of genes from supplementary tables. Genes are given as human symbols even where the study used another organism, and not in the table's order.

Genes (5): DICER1, NFKB1, SOST, TLR4, TNF
Column: main.nxml-Table_2-Gene_name1

Paper: PMC12273573
